Source: Rummagene, which extracts columns of genes from supplementary tables. Genes are given as human symbols even where the study used another organism, and not in the table's order.

Genes (6): ALKBH1, ALKBH2, ALKBH3, ALKBH4, ALKBH5, MTA1
Column: msphere.00552-23.nxml-TABLE_1-Name

Paper: PMC10826363
